Source: Rummagene, which extracts columns of genes from supplementary tables. Genes are given as human symbols even where the study used another organism, and not in the table's order.

Genes (29): GC, CLEC18C, OSR1, GJE1, EBF1, ZNF184, TMEM108, CACNA1D, HLA-G, FBXL4, HLX, HLA-B, PSORS1C1, HLA-DQA1, CAMK2D, ZNF768, NTM, MICB, HLA-A, HLA-DQA2, ANO1, ZNF322, HLA-DQB1, CCDC91, BANK1, MICA, MECOM, MUC22, LCE5A
Column: mmc1.xlsx-Table_S3-Unnamed_14

Genes (11): HLA-C, ANO1, PSORS1C1, HLA-B, CACNA1D, CAMK2D, GC, HLA-DQB1, HLA-DQA1, MICB, HLA-A
Column: mmc1.xlsx-Table_S10-Unnamed_2; mmc1.xlsx-Table_S10-Unnamed_3; mmc1.xlsx-Table_S10-Unnamed_5

Paper: PMC11130669
